Paper: PMC7335172
Source: Rummagene, which extracts columns of genes from supplementary tables. Genes are given as human symbols even where the study used another organism, and not in the table's order.

Column: 41467_2020_17181_MOESM3_ESM.xlsx-Source_Data_2-Source_Data_2_Metabolites_measured_by_LC-MS_in_PDX_TM00702_tumours_related_to_Figure_5
Genes (388): ABCA6, ACP3, ACP5, ACSS1, ADAMTS14, ADAMTS9, ADAMTSL3, ADGRA2, ADGRB1, ADRB2, ADTRP, AIM2, AJUBA, AKR1C1, ALDH1A2, ALG11, ANKLE1, AOC2, AOC3, APBA1, APBA2, APOL3, ARHGAP24, ARHGAP26, ARHGAP40, ARHGAP45, ARL15, ASRGL1, ASS1, ATP1A3, ATP8A2, ATP8B1, B4GALNT4, BAGE4, BAGE5, BCL2L11, BMP8B, BMPER, C11orf96, C1QTNF1, C1QTNF5, C1S, C1orf54, CABP7, CACNA2D1, CALB2, CALHM6, CARNS1, CASZ1, CATSPER2, CBLN1, CBX5, CCBE1, CCDC160, CCDC3, CCDC78, CCN4, CCNE1, CD200, CDA, CFH, CGB3, CGN, CHN2, CHST2, CLDN1, CLDN3, CLDN4, CLDN7, CLU, CNIH3, CNTN1, COCH, COL16A1, COL24A1, COL9A2, COX6B2, COXFA4L2, CPLX1, CPM, CPT1A, CPZ, CRISPLD2, CSDC2, CSTB, CYGB, DCHS1, DCSTAMP, DDX25, DEF6, DIO2, DKK1, DLX4, DMKN, DNASE1L2, DNM3, DOCK11, DOCK3, DOCK4, DPT, DPYSL3, DPYSL4, DRC10, DSC2, DSP, DUSP8, EBF4, EDIL3, EDNRA, EEF1A2, EFCAB13, EGF, EGFL7, EGLN3, EGR1, ELFN1, EMP1, ENPP2, ENPP5, ERBB3, EREG, ERV3-1-ZNF117, ESPN, EYA2, F2RL1, FABP3, FCRLA, FDCSP, FHDC1, FIBCD1, FLRT1, FMR1NB, FN1, FNDC10, FOS, FOXE1, FOXO1, FSTL5, FUCA1, GABRE, GAL3ST4, GALNT13, GALNT16, GAMT, GAS7, GCHFR, GDF1, GDPD5, GJC2, GLI1, GLT8D2, GMPR, GNRH2, GPR19, GPR35, GPR4, GUCY1B1, GYPE, HHIP, HLF, HPCAL1, HSPA1A, HSPA1B, HSPA1L, HSPB3, ID1, ID3, IGF2BP1, IL11, IL17RD, IL1R1, IL20RB, IL23A, IL2RG, IL31RA, IL33R, INPP5F, INSR, ISLR2, JCAD, KAZN, KCNH3, KCNIP4, KIAA1217, KIF5C, KLF2, KLHL23, KRABD3, KRT80, KRTAP2-3, KRTAP5-1, LAMA4, LAMA5, LARGE2, LEF1, LIMD1, LIMS3, LIMS4, LIN7A, LMNTD2, LMTK1, LOC389831, LRRC56, LRRC61, LUZP4, LY6K, LYPD1, MAGEB1, MAGEB2, MBP, MGAT5B, MMP11, MMP25, MMP7, MPP4, MPZ, MSI1, MT1A, MYH14, MYO7B, MYOM3, NDN, NDP, NEO1, NFATC2, NKX2-5, NLGN3, NLRP10, NOS2, NOTCH3, NPIPB15, NPPA, NPR3, NPTX2, NQO1, NR0B1, NR4A2, NRG1, NTN4, NTNG2, NUDT7, NUPR1, NXPH4, OCLN, OCM, OLFM1, OLFML2B, OPLAH, OPN3, OTOGL, OXCT2, P2RX5, PAGE2, PAPSS2, PCDH18, PCDHA3, PCDHA6, PCSK1, PDE4B, PDGFRA, PDGFRB, PDGFRL, PECAM1, PGM2L1, PHF21B, PHF24, PIANP, PIEZO2, PIK3AP1, PKD1L2, PLA2R1, PLAC9, PLAU, PLCG2, PLEKHA7, PLEKHN1, PLEKHS1, PLLP, PMAIP1, PNMA2, PNMA8A, POTEC, POU3F2, PPP2R2C, PRDX2, PRKCZ, PRR15, PTGES3L-AARSD1, PTGS2, PTHLH, PTPN6, PTPRN, PTPRR, QRFPR, RAB3B, RAP1GAP, RASD1, RASGRP1, RASIP1, RASSF7, RGS9, ROPN1B, RORA, RRAD, RTL5, SAP25, SAYSD1, SBK1, SBK2, SCG2, SCNN1B, SCO2, SCUBE3, SDC2, SDR42E1, SECTM1, SERPINA3, SERTAD4, SFN, SGK3, SH3RF2, SHC4, SHOX2, SIK1, SLAMF9, SLC16A8, SLC17A7, SLC19A3, SLC7A5, SNED1, SOCS1, SOD3, SOX9, SPANXA1, SPANXA2, SPATA31C2, SPDYE6, SPIRE2, SRPK3, SSX2, SSX2B, SSX3, STC1, STON1, SULF2, SYT7, TACSTD2, TEKT2, TINAGL1, TLN2, TLR9, TM4SF19, TMEM145, TMEM158, TMEM59L, TMPRSS5, TMTC1, TNFRSF11B, TNFRSF21, TNFRSF6B, TNFRSF9, TP63, TPCN1, TRIM17, TRIM22, TRIM58, TRIM6, TSPAN15, TSPAN9, TTC29, UCN2, ULBP1, UPK1A, VCAN, VSIG10L, VSNL1, VXN, WDTC1, WFDC10B, WFDC3, WNK4, ZFP42, ZNF223, ZNF257, ZNF563, ZNF608, ZNF765, ZNF816
